Paper: PMC11904242
Source: Rummagene, which extracts columns of genes from supplementary tables. Genes are given as human symbols even where the study used another organism, and not in the table's order.

Column: 41598_2025_Article_91078.nxml-Table_3-E_S
Genes (8): PSMD1, RPS13, RPS16, RPS17, RPS18, RPS19, RPS20, RPS5
